Paper: PMC9404601
Source: Rummagene, which extracts columns of genes from supplementary tables. Genes are given as human symbols even where the study used another organism, and not in the table's order.

Column: 40478_2022_1429_MOESM2_ESM.xlsx-Suppl_table_1-Additional_file_2_Table_S1_Overview_of_the_390_genes_associated_with_cancer_included_in_the_panel_analysis
Caption: or suggested roles in ependymoma tumorigenesis selected based on the scientific literature (Additional file **2**)  Additional file 2: Table S1. Overview of the 390 genes associated with cancer included in the panel analysis. Table S2. Genes reported with potential germline/somatic role in ependymoma. Table S3. Constrained genes manual curation results. Table S4. Cohort overview: clinical, histopathological and molecular data. Table S5. Overview of pathogenic variants in known cancer associated genes and pLoF variants in evolutionarily constrained genes by molecular tumor type. Table S6. Five heterozygous loss-of-function variants in recessive genes considered unrelated to ependymoma
Genes (383): A2ML1, ABCB11, ABL1, ABRAXAS1, ACD, ACTRT1, ADA, AIP, AKT1, ALK, AMH, AMHR2, ANKRD26, APC, ARID1A, ARID1B, ARID5B, ARMC5, ASXL1, ATG2B, ATM, ATR, ATRX, AXIN2, BAP1, BARD1, BLM, BMPR1A, BRAF, BRCA1, BRCA2, BRF1, BRIP1, BTK, BUB1B, BUB3, CABLES1, CARD11, CASP9, CBL, CD27, CD70, CDC73, CDH1, CDH23, CDK4, CDKN1A, CDKN1B, CDKN1C, CDKN2A, CDKN2B, CDKN2C, CEBPA, CEP57, CHEK2, CIITA, CIP2A, COL7A1, CREBBP, CTC1, CTLA4, CTNNA1, CTNNB1, CTR9, CYLD, DDB2, DDX11, DDX3X, DDX41, DGCR8, DHCR7, DHX34, DICER1, DIS3L2, DKC1, DLST, DNAJC21, DNMT3A, DOCK8, DROSHA, EDC4, EFL1, EGFR, EGLN1, EGLN2, ELANE, ELP1, EP300, EPAS1, EPCAM, ERBB2, ERCC1, ERCC2, ERCC3, ERCC4, ERCC5, ERCC6, ERCC6L2, ERCC8, ESR2, ETV6, EXO1, EXO5, EXT1, EXT2, EZH2, FAH, FAN1, FANCA, FANCB, FANCC, FANCD2, FANCE, FANCF, FANCG, FANCI, FANCL, FANCM, FAS, FASLG, FBXW7, FGFR2, FGFR3, FH, FLCN, FLT3, FMR1, FOCAD, G6PC3, GAB2, GALNT12, GATA1, GATA2, GATA3, GBA1, GDNF, GFI1, GJB2, GLI3, GNA11, GNAQ, GNAS, GPC3, GPR101, GPR161, GREM1, GRHL2, GSKIP, HABP2, HAX1, HFE, HMBS, HNF1A, HOXB13, HRAS, IDH1, IDH2, IKZF1, INHA, INHBA, IPMK, ITK, JMJD1C, KDM1A, KDM3B, KDM6A, KIF1B, KIT, KLLN, KMT2A, KMT2D, KRAS, L2HGDH, LHCGR, LIG4, LYST, LZTR1, MAD2L2, MAP2K1, MAP2K2, MAX, MBD4, MC1R, MDH2, MECOM, MEN1, MET, MITF, MLH1, MLH3, MLLT1, MPL, MRE11, MSH2, MSH3, MSH6, MTAP, MUC5B, MUS81, MUTYH, MYH9, NAF1, NBN, NDRG4, NEK11, NF1, NF2, NFATC4, NFIX, NHP2, NOP10, NPAT, NPM1, NRAS, NSD1, NTHL1, NTRK1, NYNRIN, OGG1, PALB2, PARN, PAX5, PBRM1, PDCD4, PDGFB, PDGFRA, PDGFRB, PHOX2B, PIK3CA, PIP4K2A, PMS1, PMS2, POLD1, POLE, POLH, POT1, POU6F2, PPM1D, PPP1CB, PRF1, PRKAR1A, PRKN, PRSS1, PTCH1, PTCH2, PTEN, PTPN11, PTPN12, RAB27A, RABL3, RAD50, RAD51, RAD51B, RAD51C, RAD51D, RAD52, RAF1, RAG1, RAG2, RASA2, RB1, RBBP8, RECQL, RECQL4, RECQL5, REST, RET, REXO2, RFWD3, RHBDF2, RINT1, RIT1, RNASEL, RNF43, RPL10, RPL10A, RPL11, RPL15, RPL18, RPL19, RPL23, RPL26, RPL27, RPL3, RPL31, RPL34, RPL35A, RPL36, RPL5, RPLP0, RPS10, RPS11, RPS15, RPS15A, RPS17, RPS19, RPS20, RPS24, RPS26, RPS27, RPS27A, RPS28, RPS29, RPS7, RRAS, RRAS2, RTEL1, RUNX1, SAMD9, SAMD9L, SBDS, SDHA, SDHAF2, SDHB, SDHC, SDHD, SEC23B, SEMA4A, SERPINA3, SETBP1, SFTPA1, SFTPA2, SH2B3, SH2D1A, SHOC2, SLC25A11, SLX4, SMAD4, SMARCA2, SMARCA4, SMARCB1, SMARCC2, SMARCE1, SMO, SOS1, SOS2, SPINK1, SPRED1, SQSTM1, SRP72, SRY, STAT3, STK11, STN1, STX11, STXBP2, SUFU, TERF2IP, TERT, TFAP2A, TG, TGFBR1, TINF2, TLR8, TMEM127, TNFRSF11A, TNFRSF13B, TP53, TP53AIP1, TRIM28, TRIM37, TRIP13, TSC1, TSC2, TSR2, TYK2, UBE2T, UNC13D, UROD, USB1, USP39, VHL, VPS13C, WAS, WRAP53, WRN, WT1, WWP1, XIAP, XPA, XPC, XRCC2, XRCC3

Column: 40478_2022_1429_MOESM2_ESM.xlsx-Suppl_table_2-Additional_file_2_Table_S2_Genes_reported_with_potential_germline_somatic_role_in_ependymoma
Genes (78): ACTR1A, ACYP2, AEBP2, AKT2, ALDH3A1, APC, ARID2, ATP4B, BCL7C, CAMTA1, CCDC85A, CEP89, CHEK2, CLCN5, CTC1, DMKN, DNA2, EED, EPOP, EZH1, EZH2, EZHIP, FANCA, FGFR1, FLACC1, GRIK4, HLA-DQA1, IGF2R, JAK2, JARID2, KMT2D, LCOR, LRRC4C, MAMLD1, MEN1, MN1, MSH2, MTF2, NAF1, NF1, NF2, NOTCH1, ODAD3, PBRM1, PCMT1, PHF1, PHF19, PLEC, PRDX2, PTER, RAB3A, RBBP4, RBBP7, RELA, RTBDN, RTEL1, SCN4B, SIRAL1, SNX6, SORCS2, ST13, STAG1, STN1, SUFU, SUZ12, TERT, TET1, TMEM129, TP53, TRPS1, TUBA4B, ULK2, UMAD1, XKR3, YAP1, ZFTA, ZNF208, ZNF668

Column: 40478_2022_1429_MOESM2_ESM.xlsx-Suppl_table_3-Unnamed_3
Genes (23): ATXN1, BRWD1, CDC27, CDC42BPA, CHD6, COL1A1, DHX37, DIS3L2, DNAJC2, FGD5, FOXO3, GTF2I, KLF4, NF1, NF2, PACS2, SMAP1, TRIM67, UHRF2, VPS4A, WNK2, ZMYM2, ZNFX1

Column: 40478_2022_1429_MOESM2_ESM.xlsx-Suppl_table_6-Unnamed_3
Genes (5): BRIP1, CHEK2, ERCC3, FANCM, SBDS
